Source: Rummagene, which extracts columns of genes from supplementary tables. Genes are given as human symbols even where the study used another organism, and not in the table's order.

Genes (12): CA9 CD276 CD70 EGFR ERBB2 FAP FOLH1 MET MSLN PROM1 PSCA ROR1
Column: fonc-15-1652329.nxml-Table_2-Targets

Paper: PMC12440771
